Paper: PMC11997214
Source: Rummagene, which extracts columns of genes from supplementary tables. Genes are given as human symbols even where the study used another organism, and not in the table's order.

Column: 41467_2025_58740_MOESM1_ESM.pdf-3-Unnamed_0
Genes (21): BCAP31, SEL1L, USP14, VCP, DERL2, UBQLN2, EDEM1, XBP1, HERPUD1, HSPA8, EDEM2, OS9, UFD1, DERL3, DERL1, UBE2J1, ATP6AP2, UBQLN1, SYVN1, DNAJB11, BAG6

Column: 41467_2025_58740_MOESM1_ESM.pdf-3-Unnamed_1
Genes (21): TMEM129, RNF26, SQSTM1, RNFT1, FAM8A1, AMFR, RNF185, RUVBL2, TRIM13, UBE2J2, ERLIN2, USP13, UBL4A, UGGT2, TTR, LIN28A, TRIM21, RNF5, PLD3, LPL, RNF103

Column: 41467_2025_58740_MOESM1_ESM.pdf-3-ERAD_Gene_Name
Genes (21): CAV1, DNAJB12, CCDC47, ANKZF1, HEXA, NFE2L2, DNAJB2, ERLIN1, C18orf32, UBQLN4, TMCC1, STING1, CORO1C, AUP1, NGLY1, HMGCR, UGGT1, MAN1B1, STT3B, UBXN4, MARCHF6

Column: 41467_2025_58740_MOESM1_ESM.pdf-3-Unnamed_2
Genes (21): HSPBP1, BAG1, DNAJB9, CRYAA, CALR, HSP90AA1, DNAJC3, SEC63, HSP90B1, SIL1, CANX, BAG2, HSPA5, DNAJC1, HYOU1, HSPA1A, DNAJA1, UBXN6, USP15, GJB2, DNAJB1

Column: 41467_2025_58740_MOESM1_ESM.pdf-3-Unnamed_3
Genes (21): PDIA3, PSMD4, SELENOS, ADRM1, STUB1, UBE4B, RNF5, PRKN, NPLOC4, PDIA4, RAD23B, NEDD4L, SEC61A1, ERP29, UBA1, SVIP, UBE2L3, P4HB, ATXN3, UBE2D1, PSMC3
